Paper: PMC9219740
Source: Rummagene, which extracts columns of genes from supplementary tables. Genes are given as human symbols even where the study used another organism, and not in the table's order.

Column: biomedicines-10-01331.nxml--Antigen
Caption: Franklin Lakes, NJ, USA. The monoclonal antibodies used in the study are summarised in **Table 1**  Summary of monoclonal antibodies used for measurementtetraCHROMECD45-FITC/CD4-PE/CD8-ECD/CD3-PC5tetraCHROMECD45-FITC/CD56-PE/CD19-ECD/CD3-PC5CD16HLA-DRCD14CD163CD206CD209CD47
Genes (5): CD47, CD209, MRC1, CD14, CD163
